Paper: PMC13394819
Gene lists read by software from the paper's tables and supplementary files (Rummagene). Names were converted to human gene symbols, whatever the organism studied; row order is not kept.

Column: ACN3-9999-0-s001.docx-0-Initials; ACN3-13-1866-s001.docx-0-Initials
Genes (11): AMACR, ASAH1, CP, ERMAP, GC, LTF, NFASC, PODXL2, PPP1CB, TFF2, VCL
